Paper: PMC6751874
Source: Rummagene, which extracts columns of genes from supplementary tables. Genes are given as human symbols even where the study used another organism, and not in the table's order.

Column: 13058_2019_1195_MOESM4_ESM.xlsx-SAM_LTZ_mVNB-Gene_Name; 13058_2019_1195_MOESM4_ESM.xlsx-SAM_LTZ-Gene_Name; 13058_2019_1195_MOESM4_ESM.xlsx-SAM_mVNB-Gene_Name
Caption: < 5%, the number of genes whose expression significantly changed in each arm was **4**  Additional file 4. Raw gene expression, normalized gene expression, clinical data and results of the SAM analysis
Genes (737): ABCA8, ACTR3B, ACVR1B, ACVR1C, ACVRL1, ADAM12, ADCY9, ADD1, ADM, AGR2, AGT, AGTR1, AKT3, ALDH1A1, ALDOA, ANGPT1, ANLN, ANXA9, APH1B, APOD, APOE, AR, AREG, ARID1A, ARNT2, ASPM, ASPN, ATAD2, ATM, ATOSA, ATP10B, AURKA, AURKB, AXIN1, AXIN2, B3GNT3, BAD, BAG1, BAIAP2L1, BAIAP3, BAMBI, BAX, BBC3, BBOX1, BCAS1, BCL11A, BCL2, BCL2A1, BCL2L1, BCL6B, BDNF, BIRC5, BLM, BLVRA, BMP2, BMP4, BMP5, BMP6, BMP7, BMP8A, BMPR1A, BMPR1B, BMPR2, BNC2, BNIP3, BORCS7, BRCA1, BRCA2, BTG2, CA12, CACNA1D, CACNA1H, CACNA2D1, CACNA2D3, CACNG1, CACNG4, CACNG6, CALML5, CAMK2B, CAV1, CBLC, CCL2, CCL21, CCL3L1, CCL4, CCL5, CCL7, CCL8, CCNA1, CCNA2, CCNB1, CCND1, CCND2, CCNE1, CCNE2, CCR1, CCR2, CCR5, CD163, CD19, CD1E, CD24, CD27, CD274, CD276, CD34, CD36, CD44, CD68, CD84, CD8A, CD8B, CDC14A, CDC14B, CDC20, CDC25A, CDC25B, CDC25C, CDC6, CDC7, CDCA5, CDCA7L, CDCA8, CDH1, CDH2, CDH3, CDH5, CDK1, CDK6, CDKN1A, CDKN1B, CDKN1C, CDKN2A, CDKN2B, CDKN2C, CDKN2D, CDKN3, CEACAM5, CEACAM6, CENPF, CEP55, CFD, CHAD, CHEK2, CHI3L1, CHIT1, CHRNA5, CKB, CKMT1A, CKS1B, CLDN1, CLDN3, CLDN4, CLDN7, CLEC14A, CLEC5A, CMKLR1, CNTFR, COL11A1, COL27A1, COL2A1, COL4A6, COL6A3, COL7A1, COL9A3, COLEC12, COMP, CPA3, CREBBP, CRYAB, CSF3R, CTSW, CXADR, CXCL10, CXCL12, CXCL13, CXCL5, CXCL8, CXCL9, CXCR6, CXXC5, CYBB, CYP4F3, DCN, DDB2, DDR2, DDX39A, DEPDC1, DHRS2, DIPK2B, DKK1, DKK2, DLGAP5, DLL1, DLL3, DLL4, DNAJC12, DPT, DSC2, DTX1, DTX3, DTX4, DUSP4, DUSP6, E2F1, E2F5, ECM2, EDN1, EDNRB, EFNA3, EFNA5, EGF, EGFR, EGLN2, EGLN3, EIF2AK3, EIF3B, EIF4E2, EIF4EBP1, ELF3, ELK3, ELOVL2, EMCN, ENO1, ENPP2, EP300, EPAS1, ERBB2, ERBB4, EREG, ESPL1, ESR1, ETV4, ETV7, EXO1, EYA1, EYA2, EYA4, F3, FAM124B, FANCF, FAP, FBN1, FGF1, FGF10, FGF12, FGF13, FGF18, FGF2, FGF7, FGF9, FGFR2, FGFR3, FGFR4, FGL2, FHL1, FLI1, FLNC, FLRT3, FLT3, FNBP1, FOS, FOSL1, FOXA1, FOXC1, FOXC2, FOXM1, FOXP3, FREM2, FST, FSTL1, FSTL3, FUT3, FXYD3, FZD10, FZD7, FZD8, FZD9, GABRP, GADD45A, GADD45B, GADD45G, GAS1, GASK1B, GATA3, GATA4, GDF15, GDF5, GGH, GHR, GJB2, GLI3, GNG4, GNLY, GPC4, GPR160, GPX3, GRB2, GRB7, GREM1, GRIA3, GRIN1, GRIN2A, GSK3B, GTF2H2, GZMA, GZMB, GZMH, GZMM, H1-2, H2BC26, H2BC9, H3C10, HAPLN1, HAS1, HBB, HDAC1, HDAC10, HDAC11, HDAC2, HDAC5, HDAC6, HDC, HEG1, HELLS, HEMK1, HES1, HGF, HIF1A, HK2, HMGA1, HNF1A, HOXA5, HOXA7, HOXA9, HOXB13, HOXB3, HSPA2, IBSP, ICAM1, ID1, ID2, ID4, IDO1, IFT140, IGF1, IGF1R, IKZF3, IL10RA, IL11RA, IL12RB2, IL13RA1, IL1B, IL1R2, IL1RN, IL20RA, IL20RB, IL22RA2, IL24, IL2RA, IL2RB, IL3RA, IL4R, IL6, IL6R, IL7R, INHBA, INHBB, IRF6, IRX1, ISG15, ISM1, ITGA6, ITGAV, ITGB1, ITGB3, ITGB6, ITPR1, JAG1, JAG2, JAK1, JAK2, JAK3, JAM2, JCAD, JUN, KAT2B, KCNB1, KDR, KIAA0040, KIF11, KIF14, KIF23, KIF2C, KIFC1, KIT, KLRK1, KRT14, KRT17, KRT5, KRT6B, KRT7, LAD1, LAG3, LAMA3, LAMB3, LAMC2, LEF1, LEFTY2, LEMD1, LEP, LEPR, LFNG, LIF, LIFR, LPL, LRP2, LRRC32, LTB, LTBP1, MAD2L1, MAF, MAML2, MAP2K4, MAP3K12, MAPK1, MAPK10, MAPK3, MAPK8IP2, MAPT, MARCO, MCM2, MCM3, MDM2, MED1, MELK, MEOX2, MET, MFNG, MIA, MIS18A, MKI67, MLH1, MLLT3, MLPH, MME, MMP11, MMP14, MMP3, MMP7, MMP9, MMRN2, MRE11, MS4A2, MSR1, MT1G, MTOR, MUC1, MUS81, MYBL2, MYC, MYCN, MYCT1, NASP, NAT1, NCAM1, NCAPH2, NDC80, NDP, NEIL1, NEIL3, NEO1, NETO2, NFATC1, NFKBIZ, NGFR, NKG7, NOD2, NOTCH1, NOTCH2, NOTCH3, NPEPPS, NPR1, NR4A1, NR4A3, NRCAM, NRXN1, NRXN3, NSD1, NSD3, NTRK2, NUDT1, NUF2, NUMBL, NUPR1, OAS3, OCLN, OGN, OLFML2B, ORC6, PALB2, PALMD, PARP1, PARP2, PARP4, PAX5, PAX8, PBX3, PCK1, PCNA, PDCD1LG2, PDE9A, PDGFB, PDGFRA, PDGFRB, PDK4, PECAM1, PFDN2, PGK1, PGR, PHGDH, PIK3CA, PIK3CD, PIK3CG, PIK3R1, PIK3R2, PIK3R3, PIK3R5, PIM1, PIP, PKMYT1, PLA1A, PLA2G2A, PLA2G3, PLA2G4A, PLA2G4F, PLAAT4, PLAT, PLCB1, PLCB4, PLCE1, PLD1, POLD1, POLQ, POPDC3, PPARG, PPARGC1A, PPP2CB, PPP2R1A, PPP2R2C, PRC1, PREP, PRF1, PRKAA2, PRKACA, PRKACB, PRKCA, PRKCB, PRKDC, PRKX, PRLR, PROM1, PSAT1, PSMB10, PSMB7, PSMB9, PTCH1, PTEN, PTGDS, PTGER3, PTGS2, PTTG1, PYCARD, RAC2, RAC3, RAD51, RAD51C, RAD52, RAD54L, RASAL1, RASGRF1, RASGRF2, RASGRP1, RB1, RBL1, RBL2, RBX1, RELN, RFC4, RNASE2, RNF103, ROBO4, ROCK1, ROCK2, RORA, RORB, RPS6KA5, RPS6KB1, RPS6KB2, RRM2, RUNX3, S100A14, S100A7, S1PR1, SACK1D, SCARA5, SCUBE2, SELE, SERBP1, SERPINB5, SERPINH1, SFN, SFRP1, SFRP2, SFRP4, SHC2, SHC4, SHE, SHMT2, SIDT1, SIGIRR, SIX1, SKA3, SKP1, SKP2, SLC2A1, SLC39A6, SLC44A4, SLPI, SMAD1, SMAD3, SMAD4, SMAD5, SMC1B, SMO, SMURF2, SNAI1, SNAI2, SOCS1, SOCS2, SOCS3, SOX10, SOX17, SOX2, SOX9, SP1, SPC25, SPDEF, SPN, SPP1, SPRY1, SPRY2, SPRY4, SRPX, ST6GALNAC2, STAT1, STC1, SUV39H2, SYTL4, TAP1, TAP2, TAPBP, TBC1D9, TBX1, TCEAL1, TCF4, TCF7L1, TEK, TFDP1, TFF1, TFF3, TGFB1, TGFB2, TGFB3, TGFBR2, THBS1, THBS2, THBS4, THY1, TIE1, TIGIT, TIMP4, TLE3, TLR4, TLX1, TMEM45B, TMPRSS2, TMPRSS4, TNF, TNFAIP6, TNFSF10, TNKS, TNKS2, TNN, TOP2A, TP53, TPSAB1, TRIP13, TSPAN1, TSPAN7, TTK, TTYH1, TUBA4A, TWIST1, TWIST2, TYK2, TYMP, TYMS, UBE2C, UBE2T, VCAN, VEGFA, VEGFD, VIM, VIT, WDR77, WEE1, WIF1, WNT10A, WNT11, WNT2, WNT4, WNT5A, WNT5B, WNT6, WNT7B, WRN, WT1, XRCC2, XRCC3, ZBTB16, ZEB1, ZEB2, ZFPM2, ZFYVE9, ZIC2, ZNF205

Column: 13058_2019_1195_MOESM4_ESM.xlsx-107_genes-Upregulated_genes_found_in_combination_arm
Genes (77): APOE, B3GNT3, BCL2L1, BDNF, BMPR2, CACNA2D1, CCL7, CCND2, CCR2, CCR5, CD24, CD68, CD84, CDCA8, CDH3, CDK6, CHI3L1, CTSW, CXADR, CXCL10, CXCL12, CXCL8, CYBB, DLL1, DUSP4, EFNA5, EREG, FGF18, GABRP, GRB2, GREM1, GRIA3, HDAC5, HIF1A, HOXB13, ICAM1, ID1, IL1B, IL4R, IRF6, IRX1, ITGB3, JAK3, KRT17, KRT6B, KRT7, LAG3, LRRC32, LTBP1, MIA, MMP3, MMP7, PDGFRA, PDGFRB, PIK3R5, PLCB1, PROM1, RAC2, ROCK2, RUNX3, SERBP1, SERPINH1, SLPI, SNAI1, TAP1, TAP2, TGFB1, TLR4, TLX1, TMEM45B, TTYH1, TWIST2, TYMP, VIM, WNT10A, WNT6, ZEB1

Column: 13058_2019_1195_MOESM4_ESM.xlsx-107_genes-downregulated_genes_found_in_combination_arm
Genes (27): ANXA9, ARNT2, ATAD2, ATOSA, BLM, BMP8A, CA12, CACNG4, CBLC, CHEK2, CKS1B, COL11A1, COMP, EGLN2, ESR1, FANCF, GGH, H2BC26, HDAC10, IFT140, LFNG, MTOR, PIK3R2, RAC3, RBL1, RFC4, SKP2

Column: 13058_2019_1195_MOESM4_ESM.xlsx-98_genes-Upregulated_genes_found_in_LTZ_arm
Genes (89): ACVR1C, ADD1, AKT3, ASPN, AXIN2, BMP7, BORCS7, CACNG6, CD19, CD1E, CDC14B, CLEC14A, CNTFR, CXCR6, DDB2, DKK2, EP300, EYA4, FGF10, FGF12, FGF13, FLI1, FOXP3, GASK1B, GATA4, GDF5, GHR, GLI3, GNG4, GPC4, GPR160, GPX3, GRB7, GRIN2A, HBB, HDAC1, HDAC2, HGF, HNF1A, HOXA7, IL12RB2, IL13RA1, ITGB1, JAG1, KCNB1, LAD1, LEMD1, LEP, MAPK1, MAPK10, MAPK3, MEOX2, NCAM1, NTRK2, PARP4, PAX5, PCK1, PHGDH, PIK3CA, PIK3R1, POPDC3, PPARG, PPARGC1A, PRKACB, PSAT1, PTCH1, RASGRF2, RBL2, RBX1, ROBO4, RPS6KA5, SHC2, SIDT1, SKP1, SMAD1, SMAD3, SMAD4, SMO, SOX2, SP1, SPRY4, TCF7L1, TIMP4, TNKS, TSPAN1, WNT11, WT1, ZFPM2, ZFYVE9

Column: 13058_2019_1195_MOESM4_ESM.xlsx-98_genes-downregulated_genes_found_in_LTZ_arm
Genes (7): DHRS2, LAMA3, NEIL3, PPP2R2C, S100A14, SFN, SKA3
